Source: Rummagene, which extracts columns of genes from supplementary tables. Genes are given as human symbols even where the study used another organism, and not in the table's order.

Genes (5): GSTP1, APOE, CYP2D6, SLC6A3, SNCA
Column: v1.xml-Table_1-SNP

Paper: PMC3098527
